Paper: PMC7492523
Gene lists read by software from the paper's tables and supplementary files (Rummagene). Names were converted to human gene symbols, whatever the organism studied; row order is not kept.

Column: fnana-14-00061.nxml--Primary_antibody
Genes (7): ANXA5, DLX2, LHX6, MMP2, NKX2-1, SCGN, SP8
